Gene lists read by software from the paper's tables and supplementary files (Rummagene). Names were converted to human gene symbols, whatever the organism studied; row order is not kept.

Genes (97): ADGRE5, ANXA1, APP, BAG6, BST2, C3, CCL17, CCL2, CCL22, CCL3, CCL3L3, CCL4, CCL5, CCL8, CCR1, CCR4, CCR7, CD2, CD226, CD27, CD28, CD38, CD40, CD40LG, CD47, CD52, CD55, CD6, CD70, CD72, CD74, CD86, CD8A, CD8B, CD96, CD99, CLEC2B, CLEC2D, CSF2, CTLA4, CXCL10, CXCL2, CXCL9, CXCR3, DPP4, FAS, FN1, HLA-A, HLA-B, HLA-E, HLA-F, ICAM1, ICAM2, IFNG, IL2, IL21, IL9, ITGA4, ITGAL, ITGB1, ITGB2, ITGB7, KLRB1, KLRF1, LAIR1, LCK, LGALS9, LILRB1, LILRB2, LILRB4, LTA, LTB, LTBR, MRC1, NCR3, NOTCH2, NRP2, PILRA, PLAUR, PTPRC, SELL, SELPLG, SEMA4D, SIRPB1, SPN, TGFB1, TIGIT, TNF, TNFRSF14, TNFRSF1B, TNFRSF8, TNFSF10, TNFSF13, TNFSF13B, TNFSF14, TYROBP, VEGFB
Column: 41467_2022_29450_MOESM17_ESM.xlsx-cellphone_cohort_cvid-Unnamed_3
Caption: CCR6:CCL20, CXCL9:CXCR3, CXCL10:DPP4, and CD86:CTL4 among others (Fig. 6i, right panel and Supplementary Data **15**)  Supplementary Data 15

Genes (119): ADGRE5, ALCAM, APP, BAG6, CCL17, CCL19, CCL22, CCL3, CCL3L3, CCL5, CCL7, CCL8, CCR1, CCR2, CCR4, CCR5, CD22, CD27, CD28, CD34, CD40, CD40LG, CD47, CD55, CD58, CD70, CD72, CD74, CD80, CD86, CD8A, CD8B, CD99, CLEC2B, CLEC2D, CSF2RA, CSF2RB, CTLA4, CXCL10, CXCL11, CXCL2, CXCL9, CXCR3, DLL3, DPP4, F11R, FASLG, FN1, FPR2, HAVCR2, HLA-F, ICAM1, ICAM2, ICAM3, IFNGR1, IFNGR2, IL21R, IL2RA, IL2RB, IL2RG, IL9R, ITGA4, ITGA5, ITGAL, ITGAM, ITGAV, ITGAX, ITGB1, ITGB2, ITGB7, KIR3DL1, KIR3DL2, KLRB1, KLRC1, KLRC2, KLRC3, KLRD1, KLRF1, LAIR1, LCK, LILRA4, LILRB1, LILRB2, LILRB4, LTA, LTB, LTBR, MRC1, NCR3, NRP1, PECAM1, PILRA, PLAUR, PTPRC, PVR, SELL, SELPLG, SEMA3C, SEMA4D, SIGLEC1, SIGLEC10, SIRPA, SIRPB1, SPN, SPP1, TGFBR1, TGFBR2, TGFBR3, TNF, TNFRSF10A, TNFRSF13B, TNFRSF13C, TNFRSF14, TNFRSF17, TNFRSF1A, TNFRSF1B, TNFSF14, TNFSF8, TYROBP
Column: 41467_2022_29450_MOESM17_ESM.xlsx-cellphone_cohort_cvid-Unnamed_4
Caption: CCR6:CCL20, CXCL9:CXCR3, CXCL10:DPP4, and CD86:CTL4 among others (Fig. 6i, right panel and Supplementary Data **15**)  Supplementary Data 15

Genes (72): ADGRE5, ANXA1, APP, BST2, CCL2, CCL22, CCL3, CCL3L3, CCL4, CCL5, CCR1, CCR6, CCR7, CD2, CD226, CD27, CD40, CD40LG, CD47, CD52, CD55, CD58, CD72, CD74, CD86, CD96, CD99, CLEC2B, CLEC2D, CSF2, CTLA4, CXCL10, CXCL9, ENTPD1, HLA-A, HLA-B, HLA-E, HLA-F, ICAM1, IFNG, IL21, IL9, ITGAL, ITGB2, KLRB1, KLRC1, KLRF1, LCK, LGALS9, LILRB2, LTA, LTB, LTBR, MRC1, NRP2, PILRA, PLAUR, PTPRC, SELL, SEMA4D, SIRPA, SIRPB1, SPN, TGFB1, TIGIT, TNF, TNFRSF1B, TNFSF10, TNFSF13, TNFSF14, TYROBP, VEGFB
Column: 41467_2022_29450_MOESM17_ESM.xlsx-cellphone_cohort_cvid_Ib-genes_DE
Caption: CCR6:CCL20, CXCL9:CXCR3, CXCL10:DPP4, and CD86:CTL4 among others (Fig. 6i, right panel and Supplementary Data **15**)  Supplementary Data 15

Genes (99): ADGRE5, ADORA2A, ADORA2B, ADORA3, APP, CCL19, CCL20, CCL3, CCL3L3, CCL5, CCL7, CCL8, CCR1, CCR2, CCR4, CCR5, CD2, CD22, CD28, CD34, CD40, CD40LG, CD47, CD55, CD58, CD70, CD72, CD74, CD80, CD86, CD8A, CD8B, CD99, CLEC2B, CLEC2D, CSF2RA, CSF2RB, CTLA4, CXCR3, DPP4, F11R, FPR2, HAVCR2, HLA-E, HLA-F, ICAM1, ICAM2, ICAM3, IFNGR1, IFNGR2, IL21R, IL2RG, IL9R, ITGA4, ITGA5, ITGAL, ITGAM, ITGAX, ITGB1, ITGB2, KIR3DL1, KIR3DL2, KLRB1, KLRC1, KLRC2, KLRC3, KLRD1, KLRF1, LILRA4, LILRB1, LILRB2, LTA, LTB, LTBR, MRC1, NRP1, PILRA, PTPRC, PVR, SELPLG, SEMA3C, SEMA4D, SIGLEC1, SIGLEC10, SIRPA, SIRPB1, SPN, TGFBR1, TGFBR2, TGFBR3, TNF, TNFRSF10A, TNFRSF13B, TNFRSF14, TNFRSF17, TNFRSF1A, TNFRSF1B, TNFSF14, TYROBP
Column: 41467_2022_29450_MOESM17_ESM.xlsx-cellphone_cohort_cvid_Ib-genes_partner
Caption: CCR6:CCL20, CXCL9:CXCR3, CXCL10:DPP4, and CD86:CTL4 among others (Fig. 6i, right panel and Supplementary Data **15**)  Supplementary Data 15

Genes (119): ABI3, ACP5, ALDH2, APBB1IP, ARL4D, ARPC3, ATP5F1E, ATP5MK, ATP6V1G1, BBS9, BHLHE40, BLOC1S4, BORCS7, BRMS1, BTG1, BTK, CALHM6, CD19, CD24, CD72, CD79B, CIC, CIRBP, CLEC2D, CLN8, CMIP, CSTB, CTSS, CXCR3, CYB5R3, DAZAP2, EEF1D, EEF1G, ELOF1, ERCC1, ERF, ETFB, FCGR2B, FCMR, FCRL5, FCRLA, FOXP1, GABARAP, GRN, GSTP1, GYPC, H2BC12, HHEX, HLA-DMB, IFI30, IFI44L, IFITM1, IFITM2, IKBKE, IL12A, INPP1, IRF9, JAZF1, JCHAIN, KLF3, LAMTOR1, LBH, LGALS9, LSM7, LY6E, MBD6, MPRIP, MRPS21, MT-ATP8, NDUFAF3, NME2, OAS1, PARP14, PARP15, PAXX, PCDH9, PCIF1, PDE4D, PFDN5, PLAC8, POLD4, PRXL2A, PTPRCAP, RABGAP1, RELA, RNF141, RNF144B, RPA1, RPL26, RPL36A, RPL41, RPS21, RPS29, RTF2, SCP2, SDHD, SELENOT, SERTAD3, SLAMF6, SLC61A1, SMIM14, SNAP23, SNX3, SP110, SPI1, SPINT2, STK17A, STX7, SVIP, SYF2, TFEB, TRIR, UCP2, WBP2NL, YPEL2, ZEB2, ZFP36, ZFP36L2, ZNF668
Column: 41467_2022_29450_MOESM9_ESM.xlsx-B_cells_memory-Gene
Caption: the expression of B-cell activation marker genes (Supplementary Fig. 5b), differential expression analysis identified 8**7**  Supplementary Data 7

Genes (16): DYNLT3, HCST, IFITM1, IL16, KTN1, LAPTM5, NCF1, PFN1, PTPRCAP, RPL36AL, S100A4, SCAND1, SPATS2L, SRSF5, TMIGD2, ZNF600
Column: 41467_2022_29450_MOESM9_ESM.xlsx-MAIT_cells_activated-Gene
Caption: the expression of B-cell activation marker genes (Supplementary Fig. 5b), differential expression analysis identified 8**7**  Supplementary Data 7

Genes (26): B2M, BTG1, COMMD6, COPE, GZMK, HLA-A, HLA-B, HLA-C, HLA-F, IDS, IER2, IFI44L, IFI6, IFITM1, MT-ATP8, MT-ND3, MT-ND4L, MX1, PET100, PTPRCAP, RPS29, SUN2, TNFAIP3, UBL5, XAF1, ZFP36L2
Column: 41467_2022_29450_MOESM9_ESM.xlsx-MAIT_cells-Gene
Caption: the expression of B-cell activation marker genes (Supplementary Fig. 5b), differential expression analysis identified 8**7**  Supplementary Data 7

Genes (372): ABHD17A, ABHD4, ACTB, ADA, ADAR, AKNA, ANP32B, ANP32E, AOAH, ARAP1, ARAP2, ARID5A, ATAD2B, ATG4B, ATM, ATP5F1E, ATP5ME, ATP5MF, AUTS2, AZI2, BAIAP2, BANP, BCL9L, BST2, BTG1, BTN3A1, BTN3A2, BTN3A3, C1orf21, C6orf62, CARD16, CBX4, CCL3, CCND2, CCNY, CCSER2, CD2, CD38, CD3E, CD46, CD52, CDK6, CEBPD, CFLAR, CHST12, CIMAP1B, CITED2, CLIC3, CLSTN3, CMPK2, CNN2, COMMD6, COPE, CREBRF, CSNK1G2, CTDSP2, CTSD, CXCR3, CXCR4, CYBA, DBP, DDX17, DDX19B, DDX60L, DNAJB14, DNAJC5, DRAP1, DUSP1, DUSP16, EEF1A1, EFHD2, EIF2AK2, EIF2D, EIF4A2, ELK4, ENO1, EPB41L4A, EPC1, EPHA1, EPSTI1, ERN1, ERP29, ETFB, EVL, FAM43A, FAU, FEZ1, FGFBP2, FIS1, FKBP8, FOXO3, FTH1, FTL, FYB1, GABARAP, GABARAPL1, GAPDH, GAS7, GBP1, GBP3, GCC2, GCHFR, GGA2, GIMAP1, GIMAP4, GIMAP7, GMFG, GTF2I, GTF3C2, GZMM, H1-10, H3-3B, HDGF, HELZ2, HERC5, HEXA, HEXD, HLA-B, HLA-C, HLA-DPB1, HLA-E, HLA-F, HLA-G, HOPX, HP1BP3, HSH2D, HSP90AB1, HSPH1, IFFO1, IFI16, IFI35, IFI44, IFI44L, IFI6, IFIH1, IFIT1, IFIT2, IFIT3, IFITM1, IFITM2, IFITM3, IL2RA, IRF1, IRF7, IRF9, ISG15, ISG20, ITPR2, JAK1, JMJD1C, JUN, KCNK12, KCTD7, KDM6A, KIAA0319L, KIAA0513, KLRB1, KLRD1, KLRF1, KRT10, LAP3, LBH, LENG8, LGALS9, LPCAT1, LPIN2, LRCH1, LRP10, LSP1, LTA, LTB, LY6E, MAK16, MAP2K1, MBP, MDP1, METRNL, MGAT1, MIEN1, MLLT6, MN1, MOB4, MT-ATP8, MT-CO3, MT-ND3, MT-ND4L, MT2A, MX1, MX2, MXD4, MYCBP2, MYO1F, N4BP2L1, NDUFA3, NLRC3, NLRP1, NOTCH1, NT5C3A, NUAK2, NUB1, NUCLEOLIN, OAS1, OAS2, OAS3, OASL, OBSCN, OSBPL7, PACS1, PARP10, PARP12, PARP14, PARP8, PCBP1, PDCD4, PET100, PFDN5, PFN1, PGGHG, PI4KB, PIK3IP1, PILRB, PKM, PLAAT4, PLCG2, PLEKHA2, PLSCR1, PMEPA1, PML, PNISR, PPIA, PPM1K, PPP1R14B, PPP1R2, PPP2R5C, PRDX1, PRR5L, PRRC2B, PSMB10, PSMB9, PTGER4, PTK2B, PTMA, PTPN4, PTPRCAP, PURA, PYHIN1, RAB5C, RABAC1, RABGAP1L, RAC1, RALGAPA2, RALGDS, RASAL3, RBM39, RFX3, RGCC, RGS16, RHBDF2, RNF213, RPL11, RPL19, RPL26, RPL29, RPL30, RPL34, RPL35A, RPL36, RPL36AL, RPL37, RPL38, RPL39, RPL41, RPLP0, RPS10, RPS15A, RPS2, RPS21, RPS26, RPS27, RPS28, RPS29, RSAD2, RTF1, RUVBL2, S1PR1, SAMD9, SAMD9L, SART1, SAT1, SCAF11, SCAND1, SCML4, SCRN2, SELENOW, SELPLG, SEPTIN9, SF3A2, SH2D1B, SHFL, SHISA5, SIGIRR, SKI, SLA2, SLC1A5, SLC6A6, SLFN5, SNRNP70, SNRPD2, SNX20, SNX6, SP110, SPATS2L, SPOCK2, SPON2, SQOR, SRSF5, ST8SIA4, STAT1, STK17A, STUB1, SUN2, TBC1D10C, TBC1D2B, TCEA1, TCIRG1, TECR, TFCP2, TGFBR2, TGIF1, TLE5, TMA7, TMC8, TMEM123, TMEM140, TNFAIP3, TNFRSF14, TNFRSF18, TNFSF13B, TNFSF14, TOMM7, TOP2B, TPM4, TPT1, TRANK1, TRIM22, TRIR, TRMO, TSLIG1, TSPAN14, TTC38, TUBA1B, TXN, TXNIP, TYROBP, TZMP1, UBC, UNKL, UQCRB, USP15, VAMP2, VPS26B, WIPF1, WSB1, XAF1, XCL1, XCL2, XPC, YPEL3, ZBP1, ZFP36, ZFP36L2, ZMYM6
Column: 41467_2022_29450_MOESM9_ESM.xlsx-NK_CD16_bright_activated-Gene
Caption: the expression of B-cell activation marker genes (Supplementary Fig. 5b), differential expression analysis identified 8**7**  Supplementary Data 7

Genes (130): ACTB, AKNA, ANP32B, APOBEC3G, ARHGEF1, ARPC1B, ATP5F1E, ATP5ME, BLCAP, BST2, CARD16, CD38, CEBPD, CHST12, CLDND1, CMPK2, CSNK1G2, DAZAP2, DPP7, DUSP10, EIF2AK2, ETFB, EVL, FAU, FMNL1, FYN, GIMAP1, GINS2, GRK2, H1-10, HCST, HERC5, HLA-A, HLA-B, HLA-C, HLA-E, HLA-F, HSP90AB1, IFI44L, IFI6, IFIT1, IFIT3, IFITM1, IL2RA, IRF7, IRF9, ISG15, ISG20, ITM2C, KCNK12, LAMP1, LIMD2, LY6E, MAP7D1, MRPL28, MT-ATP8, MT-ND3, MT-ND4L, MT2A, MX1, MXD4, NR3C1, PARP10, PARP12, PARP14, PET100, PHF12, PLAAT4, PLSCR1, PNRC2, PRDX1, PTPRCAP, PUM2, RBM38, RGCC, RPL11, RPL13A, RPL17, RPL23A, RPL26, RPL30, RPL31, RPL34, RPL36, RPL36AL, RPL37, RPL38, RPL41, RPS10, RPS15A, RPS25, RPS27, RPS29, RSAD2, RUNX3, SAMD9, SAMD9L, SCAMP2, SHISA5, SLA2, SMAD4, SMC1A, SMIM26, SP100, SRSF5, TARBP2, TBC1D10C, TBCD, TMA7, TMC8, TMSB4X, TNFAIP3, TNFRSF1A, TP53BP1, TUBB, TYMP, UBE2L6, UBL5, UGP2, UPF2, UQCR11, VAMP2, VIPR2, WDTC1, XAF1, YPEL1, ZBP1, ZFP36, ZFP36L2, ZNF865
Column: 41467_2022_29450_MOESM9_ESM.xlsx-NK_CD16_bright-Gene
Caption: the expression of B-cell activation marker genes (Supplementary Fig. 5b), differential expression analysis identified 8**7**  Supplementary Data 7

Genes (19): ABLIM1, CLK2, COTL1, CYTIP, DDX17, EEF1G, IFI44L, MTFR1, PFN1, RAD54L2, RFX2, RPL26, RPS10, SCAF8, SH3BP5, SMARCA4, TNFRSF11A, TRIM13, U2AF1
Column: 41467_2022_29450_MOESM9_ESM.xlsx-NK_CD56_bright_activated-Gene
Caption: the expression of B-cell activation marker genes (Supplementary Fig. 5b), differential expression analysis identified 8**7**  Supplementary Data 7

Genes (31): ACTB, ARPC1B, CFLAR, COMMD6, GNAS, H4C3, IFI44L, IFITM1, IFITM2, IRF7, KLRB1, KLRD1, LTB, MT-ATP8, MT-CO3, MT-ND3, NHERF1, PFN1, PLAAT4, RPL26, RPL30, RPL36A, RPL37, RPL41, RPS27, RPS29, SHFL, SRSF5, TAF15, TMA7, ZFP36L2
Column: 41467_2022_29450_MOESM9_ESM.xlsx-NK_CD56_bright-Gene
Caption: the expression of B-cell activation marker genes (Supplementary Fig. 5b), differential expression analysis identified 8**7**  Supplementary Data 7

Genes (1267): AAK1, AARS1, ABCA7, ABCF2, ABHD17A, ACAT2, ACTB, ACTG1, ACTL6A, ACTN1, ACYP2, ADAM19, ADD3, ADRB2, ADRM1, AGGF1, AGMAT, AGPAT5, AGPS, AHCY, AHI1, AHNAK, AHR, AK2, AK4, AKAP13, AKR1C3, ALAS1, ALDH18A1, ALDOA, ANKRD10, ANP32A, ANP32B, ANP32E, ANXA1, ANXA2R, AOAH, APBB1IP, APEX1, APOBEC3G, APOL3, APRT, ARCN1, ARHGAP11A, ARHGDIB, ARHGEF1, ARHGEF3, ARHGEF39, ARHGEF7, ARID3B, ARL4C, ARL6IP5, ARL8B, ARPC5L, ARRDC2, ASCC1, ASF1B, ASNS, ATAD2, ATAD3A, ATAD5, ATF4, ATG13, ATG14, ATIC, ATP1B3, ATP2A3, ATP2B4, ATP5F1E, ATP5MC1, ATP5PB, ATP6V1G1, ATP9B, AURKB, AUTS2, AXIN1, AZI2, B2M, B3GNT2, BACH2, BATF, BCKDHA, BCL2, BCL9L, BIN2, BIRC3, BIRC5, BIRC6, BLOC1S2, BOP1, BRCA1, BRCA2, BRF2, BRIX1, BTG1, BTG3, BTN3A1, BTN3A2, BTN3A3, BUD23, BZW2, C16orf54, C1orf21, C6orf62, C9orf40, CACYBP, CADM1, CALCOCO1, CALM3, CAMTA2, CAPRIN1, CARD16, CARD8, CASP1, CAVIN3, CCDC124, CCDC6, CCDC86, CCL3, CCL3L3, CCL4, CCL4L2, CCL5, CCNA2, CCNB1, CCND2, CCNE2, CCNG2, CCPG1, CCR4, CCSER2, CCT2, CCT3, CCT4, CCT5, CCT6A, CCT7, CD109, CD2, CD247, CD320, CD37, CD3D, CD3E, CD3G, CD44, CD52, CD58, CD6, CD70, CD83, CD96, CD99, CDC20, CDC25A, CDC25B, CDC37, CDC45, CDC6, CDCA3, CDCA5, CDCA7, CDCA8, CDK1, CDK4, CDK6, CDKAL1, CDKN3, CDT1, CEBPB, CEBPD, CENPF, CENPH, CENPK, CENPM, CENPN, CENPP, CENPU, CENPW, CEP135, CERK, CETN3, CHAC1, CHAF1A, CHAF1B, CHCHD2, CHD2, CHEK1, CHID1, CHMP4A, CHMP7, CHST12, CIAO2B, CIRBP, CISD1, CISD3, CKAP2L, CKS1B, CKS2, CLIC3, CLSPN, CLTA, CMC1, CMSS1, CNDP2, CNN2, CNOT9, COA4, COA7, COL6A3, COPS3, COQ8A, COQ9, COX17, COX5A, COX7A2, CPNE7, CREBRF, CREM, CRIP1, CRTAM, CS, CSE1L, CSF2, CSK, CSTB, CTDSP1, CTH, CTNNAL1, CTPS1, CTSW, CWC15, CWF19L2, CX3CR1, CXCL10, CXCR3, CXCR4, CYBA, CYCS, CYRIA, CYTH1, CYTH4, DAAM1, DAZAP2, DBF4, DBN1, DCAF13, DCTPP1, DCUN1D5, DDX17, DDX21, DDX39A, DDX60L, DEF6, DEF8, DENND11, DESI1, DGKD, DHFR, DHRS7, DHX16, DHX9, DIAPH3, DIXDC1, DKC1, DNA2, DNAJA1, DNAJC12, DNAJC2, DNAJC9, DNMT1, DOT1L, DPH2, DPM2, DPP4, DRAM2, DRAP1, DRG1, DSCC1, DTL, DTYMK, DUSP1, DUSP16, DUSP4, DUSP6, DUT, E2F8, EBNA1BP2, ECH1, EED, EEF1A1, EEIG1, EFHD2, EGR2, EIF1, EIF2AK2, EIF2S2, EIF2S3, EIF3A, EIF3I, EIF4EBP1, EIF4G1, EIF5A, ELOF1, EMB, EME1, EML2, ENO1, EPB41, EPC1, EPHA4, EPRS1, EPSTI1, ERCC1, ERH, ESCO2, ETF1, EVL, EWSR1, EXO1, EXO5, EXOSC3, EZH1, EZH2, F2R, F5, FABP5, FAH, FAM111B, FAM216A, FAM43A, FAM78A, FAM89B, FANCD2, FANCI, FARSB, FASN, FASTKD2, FAU, FBL, FBXL20, FBXO3, FCGR3A, FEN1, FEZ1, FGD3, FGFBP2, FGR, FIBP, FKBP8, FOSL1, FOXM1, FRAT1, FTSJ1, FUT8, FYN, FYRD1, GABARAP, GABARAPL1, GADD45B, GADD45GIP1, GALE, GALNT11, GAPDH, GAR1, GCHFR, GDI2, GEN1, GGA2, GGCT, GHITM, GIMAP1, GIMAP4, GIMAP6, GIMAP7, GINS2, GLIPR1, GLIPR2, GLRX, GLRX2, GLRX3, GMIP, GMNN, GNAS, GNG2, GNL2, GNL3, GNLY, GNPNAT1, GOLIM4, GPATCH4, GPI, GPR171, GRAMD1C, GRAP2, GRK2, GRPEL1, GRWD1, GSPT1, GSTO1, GSTP1, GTF2A2, GTF2IRD2B, GTF3A, GTPBP4, GTSE1, GUF1, GZMA, GZMB, GZMH, H1-10, H1-2, H1-4, H1-5, H2AC11, H2AC12, H2AC13, H2AC16, H2AC8, H2AX, H2AZ1, H3C3, H3C8, H6PD, HACD4, HADH, HAT1, HAUS1, HAUS2, HAX1, HDAC7, HDLBP, HECA, HELLS, HELZ2, HIRIP3, HJURP, HK2, HLA-A, HLA-B, HLA-C, HLA-DPA1, HLA-DPB1, HLA-E, HLA-F, HLA-G, HMGB2, HMGN3, HNRNPA1, HNRNPA2B1, HNRNPA3, HNRNPAB, HNRNPF, HNRNPH3, HNRNPR, HNRNPU, HOPX, HPDL, HSD17B10, HSP90AA1, HSP90AB1, HSPA4, HSPA8, HSPA9, HSPBP1, HSPD1, HSPE1, HSPH1, HUWE1, IARS1, ICAM1, ID2, IDS, IER2, IER3, IFI44L, IFI6, IFIT1, IFIT3, IFITM1, IFITM2, IFNG, IFNGR1, IFRD2, IGF2, IKBKE, IL10RA, IL10RB, IL12RB2, IL16, IL23R, IL2RA, IL32, IL7R, IL9, ILF2, IMP4, IMPDH2, INPP5D, INPP5F, IPO11, IPO5, IPO7, IRF1, IRF2, IRF4, IRF7, IRF9, ISCU, ISG15, ISG20, ITGA4, ITGA5, ITGB1, ITGB3BP, ITM2B, ITM2C, ITPA, IVNS1ABP, JAK1, JMJD1C, JUN, JUND, KCNN4, KDM4B, KIAA1671, KIF11, KIF15, KIF18A, KIF18B, KIF23, KIF2A, KIFC1, KIR3DL1, KIR3DL2, KLF13, KLF6, KLHL24, KLRD1, KLRG1, KMT2A, KMT5B, KNL1, KPNA2, KPNB1, KRR1, KXD1, LAG3, LAMP1, LAMTOR4, LAPTM5, LARP4, LAS1L, LBH, LDHA, LDHB, LDLRAD4, LGALS3, LGALS9, LIG1, LIMA1, LIMD2, LIN54, LIPA, LIX1L, LMAN1, LMNA, LMNB1, LONP1, LPGAT1, LRRC20, LRRC59, LSM4, LSP1, LTA, LTAP1, LTB, LTV1, LY6E, LY9, LYPLA1, M6PR, MACROH2A1, MAD2L1, MAD2L2, MAGED2, MAP2K1, MAP4, MAPK1, MARCHF3, MAT2A, MBD5, MCM10, MCM2, MCM3, MCM4, MCM5, MCM6, MCM7, MCM8, MCUR1, MDH2, MED10, MELK, METTL1, MGAT4A, MIDN, MIF, MIS18BP1, MIX23, MKI67, MKNK2, MLST8, MND1, MOB2, MOB4, MPDU1, MPP7, MRPL11, MRPL15, MRPL17, MRPL19, MRPL21, MRPL24, MRPL27, MRPL3, MRPL36, MRPL37, MRPL38, MRPL4, MRPL40, MRPL51, MRPL52, MRPS12, MRPS15, MRPS22, MRPS23, MRPS25, MRPS26, MRPS33, MRPS7, MRTO4, MSH6, MT-ATP6, MT-ATP8, MT-CO1, MT-CO2, MT-CO3, MT-CYB, MT-ND3, MT-ND4L, MT-ND6, MT1E, MT1G, MTFR2, MTHFD2, MTIF2, MTMR3, MTREX, MVB12B, MX1, MX2, MXD4, MXRA7, MYBL2, MYC, MYDGF, MYL12A, MYL12B, MYL6B, MYO1F, MYO6, MZT1, N4BP2L2, NAA20, NAA60, NABP2, NAMPT, NAP1L1, NAPSA, NBDY, NBPF1, NCAPG, NCAPG2, NCAPH, NCOA5, NCR3, NDC80, NDFIP2, NDUFA1, NDUFA3, NDUFA9, NDUFAB1, NDUFB1, NDUFB11, NDUFB6, NDUFB9, NDUFS3, NDUFV2, NEK2, NEK6, NFATC2, NFKBID, NHP2, NIFK, NLRC3, NLRC5, NOAZFP, NOC4L, NOL6, NOL7, NOLC1, NONO, NOP14, NOP16, NOP2, NOP53, NOP56, NOP58, NOPCHAP1, NPDC1, NPM1, NPM3, NR1D2, NR4A3, NRM, NSD2, NSUN3, NUCLEOLIN, NUDC, NUDT1, NUDT14, NUDT21, NUP155, NUSAP1, NUTF2, NXPH4, OAS2, OASL, OCIAD2, ODC1, ODF2L, OFD1, OGFR, OGG1, OLA1, ORC1, ORC6, OSTF1, OTUD7A, OXCT1, P2RY8, P4HB, PA2G4, PABPC1, PAICS, PARK7, PARP10, PARP8, PARP9, PAXX, PBXIP1, PCLAF, PCNA, PCSK7, PDAP1, PDCD1, PDCD11, PDCD4, PDCD5, PDE3B, PDGFA, PDIA3, PDIA6, PDLIM2, PES1, PET100, PET117, PEX2, PFDN5, PFN1, PGAM1, PGD, PGRMC1, PHB1, PHB2, PHF1, PHGDH, PHKG2, PHLDA1, PHLDA2, PHYKPL, PIK3CD, PIK3IP1, PIM2, PITPNC1, PKM, PKMYT1, PLAA, PLAAT4, PLAGL2, PLAU, PLD3, PLEC, PLEKHA1, PLEKHA2, PLEKHF1, PLEKHO1, PLP2, PLSCR1, PM20D2, PMAIP1, PMEPA1, PMVK, PNRC1, POC1A, POLA1, POLA2, POLD2, POLDIP2, POLQ, POLR1G, POLR2D, POLR2E, POLR2H, POLR3H, POLR3K, POMP, PPA1, PPA2, PPIA, PPIL1, PPM1M, PPP1R14B, PPP2R1B, PPP2R5A, PPP2R5C, PPP2R5E, PRC1, PRDM1, PRDX1, PRDX3, PRELID3B, PRIM1, PRKD2, PRKDC, PRMT1, PRMT2, PRPF19, PRPS2, PRR3, PRSS21, PSAT1, PSMA7, PSMB1, PSMB2, PSMB3, PSMB5, PSMB9, PSMC3, PSMC3IP, PSMC4, PSMD13, PSMD14, PSMD4, PSMD7, PSMD8, PSME2, PSME3, PSMG1, PSMG3, PTBP1, PTGES3, PTK2B, PTP4A1, PTP4A2, PTPN11, PTPN12, PTPN4, PTPN6, PTPN7, PTPRC, PTPRCAP, PUM3, PUS7, PYCR1, PYGB, RAB11FIP1, RAB27B, RAB39B, RABAC1, RACGAP1, RACK1, RAD23A, RAD51, RAD51AP1, RAD54B, RALGDS, RAN, RANBP1, RASAL3, RASGRP1, RASSF7, RBBP8, RBM15, RBM3, RBMXL1, RBPJ, RCSD1, RECQL4, RELT, RESF1, RETREG2, RETREG3, RFC1, RFC5, RFX1, RGCC, RGS16, RGS2, RHEB, RHOA, RHOF, RIGI, RIOK1, RMDN3, RNASEH1, RNASEH2A, RNASEK, RNASET2, RNF125, RNF213, RPA3, RPE, RPF2, RPL14, RPL15, RPL22L1, RPL23, RPL23A, RPL26, RPL30, RPL34, RPL35A, RPL36AL, RPL38, RPL39, RPL4, RPL41, RPL8, RPLP0, RPP25L, RPP30, RPS10, RPS14, RPS15A, RPS17, RPS18, RPS19, RPS19BP1, RPS2, RPS21, RPS24, RPS25, RPS26, RPS27, RPS27A, RPS28, RPS29, RPS4Y1, RPS5, RPS6, RPS7, RPS8, RPS9, RPSA, RRM1, RRM2, RRP12, RRP7A, RRP9, RSAD2, RSL1D1, RSL24D1, RTF1, RTP4, RUNX3, RUVBL1, RWDD4, S100A4, S100A6, S1PR1, S1PR5, SAE1, SAMD3, SAMD9, SAMD9L, SARAF, SASH3, SBF2, SCCPDH, SCD, SDAD1, SDC4, SEC11C, SEC62, SELENOH, SEPTIN9, SERBP1, SETD1B, SFPQ, SFXN1, SGO1, SH3BGRL, SH3BP1, SHCBP1, SHFL, SHISA5, SHMT1, SHMT2, SIVA1, SKA1, SKI, SLA2, SLAMF1, SLC1A4, SLC1A5, SLC25A19, SLC25A3, SLC25A32, SLC25A39, SLC25A5, SLC29A1, SLC39A4, SLC39A8, SLC3A2, SLC43A3, SLC44A2, SLC6A6, SLC7A1, SLFN5, SLX9, SMAD7, SMC1A, SMC3, SMC4, SMCHD1, SMIM30, SMS, SNRNP25, SNRPA1, SNRPC, SNRPD1, SNRPD3, SNRPE, SNRPF, SNRPG, SNRPN, SNX10, SNX5, SOCS2, SORL1, SP100, SPAG5, SPOCK2, SPSB3, SRA1, SRPK1, SRPRB, SRRT, SRSF10, SRSF3, SRSF4, SRSF5, SSRP1, ST13, STAG3, STARD7, STAT4, STIL, STIP1, STK17A, STK17B, STK24, STK4, STMN1, STOM, STOML2, STRAP, STRIP2, STX10, STX16, STX4, SUGP1, SUN2, SUPT16H, SUSD3, SYF2, SYNCRIP, SYNE1, SYNE2, SYNM, TAF1D, TAF7, TALDO1, TAPBP, TARS1, TBC1D10A, TBC1D10C, TBC1D17, TBC1D2B, TBCD, TBX21, TC2N, TCERG1, TCF19, TCP1, TEDC2, TENT4B, TENT5A, TESPA1, TEX30, TFAM, TFDP1, TFRC, THAP12, THRAP3, TICRR, TIMM10, TIMM13, TIMM17A, TIMM8A, TIMM9, TK1, TLE5, TM9SF2, TMA7, TMED9, TMEM106C, TMEM126A, TMEM131L, TMEM167A, TMEM229B, TMEM39B, TMEM43, TMEM70, TMEM97, TMPO, TMSB4X, TNF, TNFAIP3, TNFAIP8, TNFRSF18, TNFRSF4, TNFRSF9, TNFSF13B, TNFSF14, TNRC6C, TOB1, TOMM22, TOMM5, TOMM7, TONSL, TOP2A, TPI1, TPM3, TPM4, TPX2, TRAF1, TRAF7, TRAM1, TRANK1, TRAP1, TRIM22, TRIM56, TRIP13, TRIR, TRMT1, TRMT5, TSPAN14, TSR1, TTC39C, TUBA1A, TUBA1B, TUBA1C, TUBA4A, TUBB, TUBB4B, TUBD1, TUFM, TXLNA, TXN, TXN2, TXNIP, TYMS, UBC, UBE2C, UBE2H, UBE2Q1, UBE2T, UBL3, UFD1, UHRF1, UNG, UQCR11, UQCRB, UQCRQ, USB1, USP1, USP10, USP18, USP22, UTP11, UTP20, UTP4, VAMP2, VARS1, VASH1, VDAC1, VDAC2, VDR, VEGFA, VPS26B, VPS72, VRK1, WARS1, WDR18, WDR37, WDR4, WDR43, WDR75, WDR82, WIPF1, WIPI2, XAF1, XCL2, XPC, XRCC3, XRCC5, XRCC6, YBX1, YIF1A, YPEL3, YWHAG, ZBED2, ZBP1, ZBTB20, ZBTB32, ZBTB44, ZEB1, ZFP36, ZFP36L1, ZFP36L2, ZFYVE28, ZNF267, ZNF32, ZNF367, ZNF429, ZNF511, ZNF513, ZNF585A, ZNF593, ZNF683, ZNF749, ZNRD2, ZPR1, ZWINT
Column: 41467_2022_29450_MOESM9_ESM.xlsx-T_gd-Gene
Caption: the expression of B-cell activation marker genes (Supplementary Fig. 5b), differential expression analysis identified 8**7**  Supplementary Data 7

Genes (582): ABHD14B, ADNP, AHNAK, AHR, AIP, ALPK2, ANAPC16, ANKRD49, ANTKMT, ANXA1, ANXA2, ANXA2R, ARF1, ARHGAP45, ARHGEF3, ARID5B, ARL6IP1, ARL6IP4, ARL6IP6, ARMC10, ARPC1B, ARRDC2, ATG4D, ATP5F1E, ATP5IF1, ATP5MC2, ATP5ME, ATP5MF, ATP5MJ, ATP5MK, ATP5PO, ATP6V1C1, ATP9B, B2M, BACH2, BEX2, BEX3, BICDL1, BLOC1S4, BRD2, BTG1, BTN3A2, C11orf58, C12orf57, C18orf32, C1QTNF6, C1orf52, CALM2, CBX3, CBX6, CCL2, CCM2, CCND3, CCR4, CCR7, CCSER2, CD2, CD27, CD37, CD3D, CD3E, CD4, CD6, CD74, CD84, CD8A, CDC42SE2, CEBPB, CFDP1, CHCHD10, CHI3L2, CHMP3, CHMP4A, CHURC1, CIRBP, CITED2, CLEC2D, CLK4, CLMP, CLSTN1, CMC1, CMPK2, CNN2, CNOT6L, COA1, COMMD6, COPE, COQ10B, COTL1, COX16, COX5B, COX6A1, COX6B1, COX7C, COX8A, COXFA4, CPTP, CRIP1, CSNK1G2, CST7, CXCR4, CXCR5, CYB561, CYBA, DAD1, DAZAP2, DCK, DDT, DDX18, DDX60, DENND2D, DNPH1, DPP7, DRAP1, DUSP1, DUSP2, DUSP4, DYNLRB1, E2F3, ECH1, EEF1G, EGLN2, EID1, EIF1, EIF2AK2, ELOB, ENO3, ENOSF1, EOMES, EPSTI1, ETFB, ETV7, EVL, EXOG, EZH2, F2R, FAM133B, FBXL5, FBXO41, FBXO7, FBXW4, FCRL3, FEN1, FGD3, FKBP8, FNTA, FSAF1, FUS, FXYD1, FYB1, FYN, FYRD1, GABARAP, GCC2, GCLM, GGA2, GIMAP1, GIMAP2, GIMAP7, GLS, GMFG, GNAI2, GNAS, GOLGA8B, GOLPH3, GPBP1, GRAP2, GRK2, GSTK1, GZMK, GZMM, H1-10, H1-4, H2AC21, H3-3A, H3-3B, HAGHL, HEBP2, HELZ2, HERC5, HGH1, HIF1A, HLA-A, HLA-B, HLA-C, HLA-DPA1, HLA-DPB1, HLA-E, HMGB1, HNRNPA0, HNRNPDL, HOPX, HPCAL1, HPS4, HSH2D, IER3IP1, IFFO1, IFI16, IFI44, IFI44L, IFI6, IFIT1, IFIT3, IFITM1, IGFLR1, IL10RA, IL10RB, IL2RA, IRF1, IRF2BP1, IRF2BP2, IRF4, IRF7, IRF9, ISCU, ISG15, ISG20, ITM2A, ITPKB, ITPRIP, JAK3, JUNB, KGD4, KHDRBS1, KIF22, KLF2, KLRB1, KLRC1, KLRD1, KRTCAP2, LAMP1, LAMTOR4, LAT, LBH, LBR, LDLRAP1, LENG9, LEPROTL1, LGALS1, LIMD2, LIME1, LIMS1, LMNA, LPCAT1, LPCAT4, LPGAT1, LRP10, LRRC14, LRRC47, LSM7, LTB, LTC4S, LUC7L3, LY6E, LYAR, LYZ, MAF, MAF1, MAN2A1, MAP3K11, MAPKAPK2, MAT2B, MAZ, MCMBP, MED7, MICOS10, MIF, MITD1, MKRN1, MRNIP, MRPL10, MRPL33, MRPL35, MRPL48, MRPL54, MT-ATP6, MT-ATP8, MT-CYB, MT-ND1, MT-ND3, MT-ND4, MT-ND4L, MT-ND5, MT-ND6, MX1, MX2, MYC, MYD88, MYH9, MYOF, N4BP2L2, NAA60, NCAPH, NCDN, NDUFA1, NDUFA13, NDUFA3, NDUFB1, NDUFB3, NDUFC1, NEK6, NELL2, NIPSNAP1, NKG7, NME2, NME3, NMI, NOLC1, NOP53, NOTCH1, NR1D2, NUAK2, NUCB2, NUCKS1, NUCLEOLIN, OAS1, OAS2, OAS3, OASL, OAZ1, OCEL1, OCIAD2, OGFR, OST4, OTUD5, PARP10, PARP11, PARP12, PARP9, PASK, PATL1, PAXX, PCBP1, PCBP3, PCGF1, PCNP, PDCD2L, PDE3B, PDGFB, PEBP1, PET100, PFDN5, PGBD2, PHF1, PHF11, PHIP, PHYKPL, PIAS1, PIGG, PIM2, PIN4, PIP4P2, PITPNC1, PKIA, PKMYT1, PLAAT4, PLEK, PLSCR1, PLXND1, PNISR, PNMA1, PNPLA2, PNRC1, POLR2J, POLR2J3, PPP1CC, PPP1R2, PPP1R3E, PPP1R7, PPP2R5C, PRAG1, PRDX2, PRKAB1, PRKCH, PRMT2, PSIP1, PSMA1, PSMB10, PSME1, PSME2, PTGIR, PTPN13, PTPN2, PTPRA, PTPRCAP, PYURF, QSOX1, RAB11B, RAB5C, RAC1, RALGDS, RAP2B, RAPGEF1, RASAL3, RBM38, RBM39, RC3H1, RCC1, RDH10, REPS1, RETREG3, REX1BD, RGCC, RGS16, RIOX1, RMND5A, RNASEH2C, ROMO1, RPL11, RPL17, RPL22, RPL23, RPL23A, RPL26, RPL3, RPL30, RPL36, RPL36A, RPL37, RPL37A, RPL38, RPL39, RPL41, RPLP0, RPS10, RPS11, RPS15A, RPS21, RPS27, RPS28, RPS29, RPSA, RRM2, RSAD2, RTF1, RTL8A, RWDD3, S100A10, S100A11, S100A4, SAMD9L, SAP18, SARAF, SAT1, SCAF11, SCAMP2, SCAND1, SDF4, SEC62, SECISBP2, SF1, SFI1, SFXN1, SH2B1, SH3BGRL, SHFL, SHISA5, SIGIRR, SIRT7, SKP1, SLAMF6, SLBP, SLC25A6, SLC2A13, SLIRP, SMAD3, SMAD4, SMAP2, SNRNP70, SNRPB, SNRPN, SOCS3, SOS1, SP100, SPATS2L, SPNS1, SQSTM1, SRP14, SRP9, SRSF5, SSBP4, STAMBPL1, STK17A, STK38, STOM, STT3B, SUN2, SURF6, SVIP, SYCE1L, SYNE2, SYPL1, TAPBP, TARBP1, TASOR, TBC1D10C, TBC1D2B, TC2N, TCF7, TCIRG1, TECR, THEMIS2, TIAL1, TIFA, TIGIT, TLNRD1, TM9SF2, TMA7, TMBIM6, TMEM123, TMEM165, TMEM204, TMEM248, TMEM35B, TMSB10, TMUB1, TNFRSF14, TNRC6C, TOMM5, TOMM7, TOX, TPGS1, TPM4, TPR, TPT1, TRA2B, TRADD, TRANK1, TRAPPC1, TRIM22, TRIM28, TRIM33, TRIM56, TRIR, TRPS1, TSC22D4, TSFM, TSHZ2, TTC39C, TUBB, TVP23B, TXNDC11, TYMS, UBB, UBC, UBE2B, UBE2D3, UBL5, UBXN1, UCHL3, UCKL1, UHRF1, UPF3A, UQCC5, UQCR10, UQCR11, UQCRB, USP11, USP16, USP18, USP21, VAMP1, VAMP2, VIM, VPS26B, VPS72, WDR82, WHAMM, WHRN, XAF1, ZAP70, ZBTB2, ZBTB20, ZBTB7A, ZCCHC18, ZFAND2A, ZFAND3, ZFP36, ZFP36L2, ZFP82, ZNF266, ZNF460
Column: 41467_2022_29450_MOESM9_ESM.xlsx-T4_memory-Gene
Caption: the expression of B-cell activation marker genes (Supplementary Fig. 5b), differential expression analysis identified 8**7**  Supplementary Data 7

Genes (64): ARMC10, ARPC1B, B2M, BEST1, BLOC1S4, BTG1, CBX3, CCDC78, CCNQ, CEBPB, CHCHD10, CITED2, CNNM3, COXFA4, CSNK2B, DAD1, DDT, EBPL, EEF1G, GIMAP1, GLS, HLA-B, HLA-C, HPCAL1, IFI44L, IFI6, IFIT5, IFITM1, ISG15, LAMP1, LY6E, MKRN1, MT-ATP8, MX1, NME2, OAS1, PIGX, POLR2L, PRKCD, PTPRCAP, RAB5C, RAC1, RASAL3, RGCC, RGS14, RNF11, RNPEP, RPS10, RPS29, SCML4, SHFL, SIGIRR, SKP1, SOCS3, SP100, STK17A, TMA7, TMED3, TSNAX, WHAMM, XAF1, ZFAND4, ZFP36L2, ZNG1E
Column: 41467_2022_29450_MOESM9_ESM.xlsx-T4_naive-Gene
Caption: the expression of B-cell activation marker genes (Supplementary Fig. 5b), differential expression analysis identified 8**7**  Supplementary Data 7

Genes (168): ABT1, ANP32B, ARF3, ARPC1B, ATP13A2, ATP5F1E, ATP5ME, BCKDHA, BORCS7, BST2, CALM3, CAMK4, CARD16, CCDC85B, CCNB1, CD55, CKLF, CNTF, COMTD1, COPE, COX16, COX5A, DCTN3, DEK, DNAAF19, EDF1, EEF1E1, EEF1G, EIF4A1, EIF5A, ENPP1, ERVK3-1, ETFB, EZH2, FAU, FTH1, GALNT4, GDI2, GMIP, GORAB, GPR150, GSPT1, GTF3A, GZMK, H1-4, H2AC14, HLA-B, HLA-C, HMGN1, HNRNPAB, HNRNPH3, IDH2, IER3, IFI6, IRAK4, IRF2, IRF5, IRF7, ISG15, ISG20, JTB, KHDRBS1, KIAA1549, KLF13, KLF6, KMT2E, LAGE3, LLPH, MANBA, MCUR1, MDP1, MED6, MICOS13, MOB3C, MORC3, MRPL23, MRPL41, MRPS28, MT-ATP6, MT-ATP8, MT-CO2, MX1, NAPA, NCOR1, NDRG2, NDUFA11, NDUFA13, NDUFA3, NDUFC2, NEDD8-MDP1, NME1, NME2, NUDT4, OASL, OCIAD2, P4HB, PET100, PFN1, POLR2J, POLR2L, PPIF, PPP1CC, PTPRCAP, RAB5C, RBM17, RNF213, RPL10, RPL12, RPL13, RPL14, RPL19, RPL21, RPL26, RPL28, RPL3, RPL30, RPL32, RPL34, RPL35A, RPL36, RPL36A, RPL36AL, RPL37, RPL37A, RPL38, RPL39, RPL41, RPP21, RPS10, RPS15, RPS18, RPS19, RPS2, RPS21, RPS25, RPS27, RPS28, RPS29, RPS5, RPS9, RUNX3, SARNP, SDF4, SERPINB1, SKP1, SLC25A39, SLC39A3, SMARCB1, SRSF5, STAT5B, STXBP2, TMEM107, TRADD, TYMP, TZMP1, UHRF1, UQCRB, UQCRFS1, UQCRHL, VAC14, XAF1, YBX1, ZFP36, ZNF410, ZNF555, ZNF609, ZNF641, ZNF862
Column: 41467_2022_29450_MOESM9_ESM.xlsx-T8_activated_1-Gene
Caption: the expression of B-cell activation marker genes (Supplementary Fig. 5b), differential expression analysis identified 8**7**  Supplementary Data 7

Genes (230): ABHD17A, ACAD11, AGFG1, ANP32B, ARHGEF1, ARL4C, ARPC5L, ASPM, AURKB, B2M, BCS1L, BIN2, BIRC5, BLTP2, BTF3L4, BTG1, CCL5, CCNA2, CCNB1, CCT3, CD3D, CD3E, CD3G, CD52, CD74, CD8A, CD8B, CDC20, CDC42SE2, CDC45, CDCA4, CDCA5, CDK1, CDK4, CDK6, CDKN3, CENPU, CENPW, CEP152, CFDP1, CHURC1, CITED2, CLSPN, CMSS1, CSE1L, CSF2, CST7, CTPS1, CTTN, CXCR3, DHFR, DIAPH3, DIXDC1, DNMT3A, DUSP6, EOMES, ERAL1, ESCO2, EVL, EXOSC5, EZH2, F5, FAAP24, FABP5, FAM111B, FANCI, FAU, FCER1G, FGFBP2, GABARAP, GAPDH, GBF1, GIMAP4, GNLY, GTF3A, GTSE1, GZMA, GZMH, H1-4, H1-5, H2AC16, H2AC8, H2AX, H3-3B, H3C3, HCST, HELLS, HEXD, HK2, HLA-A, HLA-B, HLA-C, HLA-DPB1, HLA-E, HNRNPU, HSP90AB1, IFI44L, IFI6, IFITM1, IFITM2, IL10RA, IL2RA, IL32, IPO5, IRF7, ISG15, ISG20, KIF11, KIF15, KIF20A, KIF23, KIFC1, KIR2DL3, KLRB1, LARP4, LDHB, LIG1, LTA, LY6E, MBNL2, MCM10, MKI67, MRPL37, MT-ATP8, MT-ND3, MT-ND4L, MTHFD1, MX1, MYC, MYO1F, N4BP2L2, NBDY, NCAPD2, NFATC2, NKG7, NSD2, NUCLEOLIN, NUSAP1, OAS1, OASL, OAZ1, OGFR, OSBPL7, P4HA1, P4HB, PARP1, PCNA, PDE3B, PHB2, PHF19, PHGDH, PITPNC1, PKM, PKMYT1, PLAAT4, POLD3, POLE2, POLE3, PPP1R14B, PPP1R15A, PRKDC, PSAT1, PTPRCAP, PYCR1, RAB11FIP1, RACGAP1, RAD51, RAD54L, RANBP1, RBBP8, RBFA, RECQL4, RFC4, RGS16, RPL26, RPL30, RPL34, RPL4, RPL41, RPLP0, RPS15A, RPS2, RPS21, RPS27, RPS28, RPS29, RRM2, S100A4, S100A6, SDC4, SFMBT1, SHCBP1, SHISA5, SKA3, SLC43A3, SLFN5, SNRPA1, SP100, SPAG5, SRSF5, SUN2, SYNE1, TCP1, TMSB10, TMSB4X, TNF, TNFRSF25, TOP2A, TPM4, TPX2, TRABD2A, TRAF1, TRAP1, TRIR, TSR1, TTC27, TUBA1B, TYMS, UBE2C, UHRF1, USP12, XAF1, XRCC5, YBX1, ZBED2, ZFP36L2, ZNF593, ZNF683, ZNF721, ZWINT
Column: 41467_2022_29450_MOESM9_ESM.xlsx-T8_memory-Gene
Caption: the expression of B-cell activation marker genes (Supplementary Fig. 5b), differential expression analysis identified 8**7**  Supplementary Data 7

Paper: PMC8975885 (part 1 of 8)
